Paper: PMC11467797
Source: Rummagene, which extracts columns of genes from supplementary tables. Genes are given as human symbols even where the study used another organism, and not in the table's order.

Column: MOL2-18-2255-s001.docx-0-Gene
Genes (28): FADS2, NPC1, SCD, MVD, HMGCR, LSS, MVK, FASN, HMGCS1, ACSL4, DHCR24, ACAT2, ACSS2, NPC2, ACLY, INSIG1, SC5D, SREBF2, FDFT1, LRP1, ACACA, STARD4, IDI1, DHCR7, ACSL3, FADS1, SQLE, LDLR
